Paper: PMC5355239
Source: Rummagene, which extracts columns of genes from supplementary tables. Genes are given as human symbols even where the study used another organism, and not in the table's order.

Column: oncotarget-08-10980-s005.xlsx-87Genes_UP_Sponge1792_with_seed-syms; oncotarget-08-10980-s005.xlsx-MSigDb_annotation_of_87_genes-Unnamed_1
Caption: < 0.1. There was no significant overlap with genes up- or down-regulated by s-α-hsa-miR-9 (**Supplementary Table S4**)
Genes (87): BSDC1 LATS2 DNAJB6 ZNF436 PGM2L1 FEM1C PFKFB3 SKI ADAM19 VPS37B CLIP4 BICD2 KDM2A CCN2 FRMD6 KCNE4 MED6 ATP6V0E1 RAPGEF2 LARP4 DUSP5 ABL2 ATL3 HIPK3 RBAK TPRG1L MXD1 USP31 MOAP1 MTMR10 SOX4 CRIPT GLIPR1 TMEM109 TSC1 ENC1 RNF38 MED13L KLF6 ZNFX1 TOLLIP TNPO2 TBC1D9 E2F3 RIC1 KHDC4 LIN54 MAML1 SLC30A1 GOLGA3 FOSL2 TRAM2 EEA1 ATXN1L BAMBI MIDN UGCG SQSTM1 SOX11 ANKRD12 SASH1 KLF10 SKIL MDFIC SACS CHIC1 COQ10B FNDC3B GBP3 SERPINE1 RUNX3 CCDC137 DNAJB12 ARID1B GADD45B AEN NXF1 HYCC2 ZNF416 MTMR9 ZNF140 IRS2 ZCCHC4 ZNF543 HECA F3 MORC3

Column: oncotarget-08-10980-s005.xlsx-DAVID_annotation_of_87_genes-Gene_ID
Caption: < 0.1. There was no significant overlap with genes up- or down-regulated by s-α-hsa-miR-9 (**Supplementary Table S4**)
Genes (73): HIPK3 FOSL2 SKI MDFIC KLF6 KLF10 FRMD6 DNAJB12 PGM2L1 TRAM2 ARID1B E2F3 EEA1 DNAJB6 ZNF140 IRS2 MOAP1 LARP4 ADAM19 TOLLIP ENC1 MTMR9 MXD1 MAML1 SERPINE1 RAPGEF2 NXF1 MED6 LIN54 HECA GADD45B SQSTM1 CRIPT SLC30A1 KCNE4 SKIL GOLGA3 VPS37B ZNFX1 F3 ABL2 BICD2 FEM1C TBC1D9 DUSP5 RUNX3 KDM2A GBP3 ZNF543 ZNF416 SOX11 AEN LATS2 RBAK MED13L TNPO2 TSC1 USP31 MTMR10 SACS ATL3 ZCCHC4 FNDC3B ZNF436 CCN2 RNF38 ATP6V0E1 SOX4 PFKFB3 UGCG BAMBI TPRG1L MORC3

Column: oncotarget-08-10980-s004.xlsx-2331intGenes_MSigDb_miRs-Unnamed_1
Caption: The hsa-miR-17-92 cluster was found to be most significantly overrepresented in this gene set (**Supplementary Table S3**)
Genes (2110): FAM8A1 DDIAS IER2 CNBP FAM149B1 REXO1 TCAF1 LRRC58 FAM217B SLC33A1 MOB4 LCOR SMC5 FAM107B NFE2L1 ZFP82 AFTPH ID3 CDYL ABCB6 KPNA3 TPTE2 GATAD2A CPEB2 RC3H1 BAZ2A RNF24 SKP1 ZBTB21 HMGCR FAR1 FNIP2 BMF FMNL3 XIAP FBXO45 RAB11FIP2 MORF4L1 CCN2 MINK1 PPP4R3A RYBP FGFR1 CARNMT1 ATXN1L PNN PDPR ETF1 VPS37A MPZL1 SLC2A3 CCDC126 SCAF1 SERPINE2 WEE1 MTAP MAP3K3 ARHGAP32 EDNRA WASL EPB41 PATL1 DPYSL2 THAP12 NUDT15 CBX5 SESN1 TENT4B GXYLT1 PLAG1 HMGN4 IRS2 MIGA1 MYCN MTX3 DAB2IP MRGBP CALM1 SMARCAD1 PPP1R3B YTHDC1 PPP6C TSN PUM2 PRR11 COL27A1 PI4K2B GNAQ SH3BP4 FAM32A PEG10 KIAA1958 EIF4E YWHAH VEZF1 MAP3K2 SERINC1 PIP4K2B TMEM170A ACSL4 BMI1 VEGFA PHC2 NELFA GLTP ZNF780A NT5DC3 G3BP1 COQ10B PHLPP2 SFXN1 AZIN1 PSMD10 BMPR2 PSPC1 HOOK1 ZNF805 SON TXNRD1 HSPH1 AKAP13 ATRN JPH1 LGR4 RBAK ATF7IP2 ZMAT3 PTGER3 ARF4 CNN2 WDFY3 MTMR10 PRDM4 HNRNPA0 CDC73 GGCT TOR1AIP2 TSPYL4 URB2 HOMER1 PIP4K2C PEA15 NAB1 NAA15 FGF2 LIN54 ZNF652 ZNF212 ENTPD5 SERPINE1 PREX1 ATP6V0E1 SAMTOR DEPDC1B GOLGA3 WDR45B EFR3A SRSF6 PRNP EMCN DYNC2LI1 FRYL CALCRL SLC6A8 PURB NCOA2 ARHGAP1 COL3A1 SPEN SEC61A1 ZNF625 TSC22D2 LMNB2 BBX MDM2 HES1 TXNIP PIP5K1A TRIB1 HSPA9 UCHL1 IMPA1 KBTBD2 CRK PRKAR1A LEPROT MEGF9 RAB35 KLHL15 SCRN1 DPH3 PLD6 ZNF669 RAF1 CRIM1 KLF7 PCLAF GNG5 PAX9 BRWD1 TOB1 SNRPD1 AGAP1 MOGS COX15 PDE4DIP LSM11 NLK YOD1 UBE2D3 KIRREL1 TIMMDC1 RNF145 NONO CNOT6L EHD1 RLIG1 CDV3 SLBP ATP8B2 C2orf69 POLR1F BCAS4 BCLAF1 KIAA1191 RAB30 TAB3 KHDC4 GADD45A TSR2 TRAPPC8 RPRD1A WASF1 ATXN1 COL21A1 HSDL1 SRM CNN3 ADRB3 MRTFB STX6 NUDT11 BCL7B RBM34 LIMA1 IL6R SPTY2D1 TSPYL5 GCNA ZNF148 CD164 SNX27 IL18BP EIF1AX SDCBP SIRT1 PBX2 MYSM1 FAM43A KCTD10 UBXN4 AAR2 NSUN5 CDH11 TMED5 SHOC2 MSH6 MLLT1 STAT3 CAMTA1 PPP1CB HMGB2 ATP5MC3 CNRIP1 SPATA2 PDLIM5 NOTCH2 EPB41L2 PTP4A1 APC G3BP2 SLC25A32 LMBR1L CDC6 BEND3 TBL1X PRKACB POLD3 SLC5A3 CHORDC1 ARL8B SIX4 BCAT1 ZDHHC18 PLPBP CASP2 EIF4B PHAF1 PDP2 IQCE SETD5 MICU3 ETFDH TSLIG3A HLA-A MYO5A SLC25A25 LAPTM4B BCL9 MYLIP PTPN1 SEMA3D GLI2 LANCL1 ANKRD50 MAP9 CKAP4 ENSA MED13L SLC7A5 PPAT TFAM MMD PCGF3 RAB11FIP1 RNF138 ZFP37 AKAP1 KMT5B NIPA1 FBXO28 EXOC5 CDC14A TLCD5 VDAC1 ATG2B WDR43 NUP58 GPR137B MED28 FZD3 GDNF CHD1 B4GALT5 ARCN1 FZD6 RUBCNL HNRNPC PABIR2 RACGAP1 MAML1 CDC23 SIK1 COP1 SUCO MARCKSL1 ATP6V1E1 TIMM17A ATXN7 CDK17 ATL2 FUNDC1 BICD2 HMGA1 LONRF1 BET1 TBCEL LHFPL2 KLHL11 RAD23B TENT4A STOM H3-3A SLC20A1 GNB4 GMNN RTF1 PGGT1B SALL1 CHD7 TRIB3 ASF1A APCDD1 CYLD JRKL DUSP5 SOS1 QKI MAT2A ARID1A SURF4 SSR1 AHNAK MEF2D VKORC1L1 TOLLIP RIC8A SACS E2F6 CUX1 MLLT11 ZNF436 PTHLH DORIP1 HMGA2 TANC1 MIB1 ZNF292 ITPRID2 PCYT1A SPRY4 TWF1 FYTTD1 RREB1 SEC14L1 IGF2BP2 SURF6 CHCHD3 TMTC3 STAU1 HSP90AA1 RPS6KA5 RANBP6 RNGTT WSB2 ZNF704 PDCD1LG2 VGLL4 GAS1 SDC4 ZNF655 ZNF12 FERMT2 CORO1C ZNF281 UBE2G1 JUN PDCD6 SGK1 PRR14L ZNF134 SS18L1 EIF4G1 GON4L ANKRD12 HSPA14 RPL31 KLHL36 MGAT5 USP31 ZBTB44 GNA13 ZNF100 MAGEF1 THAP6 RMND5A CBX3 SPARC KIF23 ZNF138 RGPD5 TVP23B SYNCRIP SLC16A1 ZNF772 RSBN1 BSDC1 USP25 VPS13C SERBP1 FIZ1 SLC9A1 HSPA8 MYH9 GTF2F2 C3orf38 TES DENR PRSS35 CCDC28A TMEM167A ZNF579 YPEL5 RBMS1 ANKRD52 RPS6KA3 DBF4 ZBTB4 NFKBID ESRRA ZNF587 RNF182 SLC17A5 CLCN6 MIGA2 NECAP1 EXOC3 KLHL20 EIF5 PEAK1 ZNF543 EXOC8 FAM133B ACYP1 CDC34 KLHL28 PJA2 FBXW11 ZCCHC3 DNAJB6 ZNHIT6 MTMR12 PGM2L1 MED4 HIF1A RBM27 DCUN1D1 TENT5A ZNF33A NR2F2 AMMECR1 ATP11C IST1 RCE1 AREL1 PSMB5 PODXL TNRC6C FNBP1 ANKRD40 GNPNAT1 CNOT7 SGPL1 TBCCD1 ZFP36 MTPN FXR1 DVL3 RMI2 SRSF11 ABL2 RPS21 NCOA3 MTF2 RNMT KDM7A NPEPPS NFIA ADAM10 CEP97 DPP8 EIF5A2 SPATA13 UBP1 MLXIP GRK2 KIF1B SLC25A30 SC5D MTDH LRRC4C EIF4EBP2 TGIF2 KCNE4 MID1 CLP1 BZW1 NFE2L2 MARS2 TMEM168 B3GNT5 ZNF354C SS18 APPL1 RAD21 MPDZ YTHDF1 RICTOR SF3B3 CSNK1G1 MLLT10 TOB2 GCC2 ZNF644 AEBP2 OBI1 MED17 HSD17B12 C2CD5 ATP6V1C2 PAFAH1B2 NADK2 CDK8 PPP2CA SLC11A2 EIF4G2 BFAR NCKAP1 EHD4 NIPAL1 ASH1L KLHL23 E2F3 CDR2 ZNF302 ENTPD4 DGKE AP1G1 SOX9 PPP1CC THUMPD1 DDX17 GAREM1 FOXN2 WASHC4 TRPS1 PRR5L DCBLD2 ETV3 PHAX SLC39A14 USP47 ERO1A NRBP1 MCL1 FSTL1 PAWR NAP1L1 LYSMD3 FAM199X GLRX5 MBD6 HINT1 RAPH1 INTS2 TMBIM6 ID1 RASL11B KDSR RBBP8 TMEM167B DNAJB12 ZNF680 OGT TRIM8 YWHAZ SHTN1 FOXP4 SAFB EXOSC1 DICER1 KPNA6 FNBP1L KLF2 BCL2L2 SORD SECISBP2L FZD4 KLF6 ZFP36L2 CREBBP TNPO2 SLTM ZNFX1 NUS1 YRDC CAMSAP1 SYDE2 MED20 GLYR1 MAFG DEF8 QTRT2 PAK2 ZNF585B ZNF480 TMOD3 HAPSTR1 ZNF445 CTDSPL SP1 ATP13A3 PEX13 FUBP1 TET1 PCDH7 EIF3J SSH1 ANKRD13C CEP350 DUSP1 PTMA CASP7 ERLEC1 PGRMC2 USP22 ADIPOR2 HMBS LAPTM4A NSUN3 RBM25 MTF1 TRAPPC10 NUDT3 ZBTB7A MAPKBP1 RSL1D1 TAF9B WDR82 C5orf24 CAV2 ARPP19 VANGL1 TOR3A CDC25A FOXK2 DDX39B WDFY1 RPS6KB1 BLOC1S2 TXLNG NFIB CBX2 NEXMIF CDKN1A HOXD10 JAKMIP2 CFL2 MRPS25 RABL2A RAPGEF6 SYNRG PHTF2 N4BP1 SEMA6A ZNF624 HELZ WDR37 FOSB TARDBP SEMA4C PABPN1 PURA MTMR9 POGLUT3 CAPZA2 PMEPA1 RTN4 EDEM3 VCPIP1 USP37 SERP1 ATAD2B PHACTR4 DHX33 DHRSX SPRED2 ZBTB43 NFYA OTUD3 ZBTB6 H1-4 SCOC NT5C3A BNIP2 SLC39A7 NPHP3 NSD2 PDE12 ZBTB5 DR1 EPHB4 TMED8 ZNF432 BAHCC1 ALG13 SLAIN1 ARRDC3 NPLOC4 GALNT4 DCAF12 DCUN1D3 ZNF266 GALNT2 IBTK CCDC171 VIM JAK1 MIDEAS CARD8 CPEB3 CCT5 ZXDC MIS18A EP300 MAPKAP1 HSP90AB1 TNFAIP3 ITGB1 MAFK E2F1 LRIG1 BLOC1S6 SAMD4A SNX18 GLI3 SOCS6 FAM168B VMP1 KBTBD8 GMFB PPP2R5E UBR3 TRIB2 LRIG3 ZDHHC21 AASDHPPT FBXO34 DHX57 SRSF9 OTUD4 CSRNP2 ERO1B CPOX HDAC4 HNF1A ZNF264 CACHD1 SS18L2 NRAS SART3 FCHSD2 SOX11 UHRF1 ANKIB1 TMEM33 FZD8 RBBP5 CD59 ATRX RPS19BP1 UXS1 LNPEP MAP2K4 HINT3 MDFIC UBE3C DENND6A VOPP1 CREB1 STK40 MLEC TOR1B INCENP RIMOC1 ABI2 NAV1 HYCC2 ANP32E CMTM4 SGPP1 SREK1IP1 SMS TAF13 SLC7A11 GSR PARD6B BPNT2 PNMA1 HOXD8 MSMO1 PGAP1 SETX UBQLN1 F3 MSN ASXL2 DDX3X WNT5A LEMD2 SDHD KLF10 SKI ZNRF3 SLC25A17 MRPL42 COX5A UBE3A IREB2 NRBF2 KCNE3 WDR26 JADE1 CMTR2 CACUL1 ZNF2 SCAMP4 DSEL EBF3 PABPC3 LIFR WIPF2 PIK3R3 EIF2AK1 NDC1 ADGRL1 HACD3 RO60 LIMD2 VMA21 LRRC59 DIP2C PLAGL2 RDX STK26 BRWD3 PRKAB2 FNDC3B PPP6R1 PCBP1 ERRFI1 TNFAIP1 ITGA5 ZFP1 ORMDL3 GPX8 LMO4 MFN2 ZRANB2 NPY1R ATF7 E2F2 LARP4B MFHAS1 STEAP2 SERPINH1 CWC25 FBXL7 GNG12 ITPRIP DDX47 IGF1 DYRK2 USP24 TGFBR3 SEC23B COBLL1 PTPN4 FEM1B PPIF ZCCHC10 GAB1 RAB7A VHL SAR1A PCNX4 MSL1 MTPAP UBIAD1 BLMH RAB11FIP5 ZNF506 ZNF37A CDS1 ZNF814 DNAJB9 MIER3 PLEKHB2 OSER1 APOO ITSN1 CERS2 CLN8 BARD1 PCNX1 CIC RASA2 CTTNBP2NL RBM39 HK2 HSPA4 TIMCC ADGRA2 NCOA4 C2orf42 C8orf33 HNRNPU ZNF706 GRIK2 KIAA1217 SRGAP2 SCAMP2 WIPI2 PIKFYVE UBE2V2 C6orf120 ACTR3 RRP1B KLHL21 MARCKS TRABD SLC25A37 PRDM2 TMEM248 UBE2O CREB5 ASAP1 SZRD1 GCA LCLAT1 DCAF16 CYTH3 ZBED4 ATG7 SEC62 CCNI DOT1L TFDP1 MCFD2 LYPD3 GTF3C4 AMOTL2 C4orf46 GSPT1 TSC22D4 FAT4 FDX1 SIN3B HOXD1 TEAD3 GID4 CLIP1 SRSF10 MAFB TXNDC5 RAMAC MRPL14 BEX4 C22orf15 EIF4A2 CTNNA1 BCL11B AMD1 SOCS3 STK38 ADNP WDR1 ATP2B1 FDFT1 CLCN3 UBE2Q1 POFUT1 ARHGAP18 HBP1 OTUD7B TBC1D9 SLC39A10 KPNA5 BTF3L4 CNEP1R1 VPS4A PDZD8 RCOR1 MYPOP ZIC5 SNX4 SNX12 UBE2B SLC19A2 CLINT1 PFN1 ATL3 CYB5B PWP2 FN1 ZC3H15 ANLN BCCIP LAMC1 BRPF3 MIEF1 DUS2 CCNJ ARHGAP12 PFKFB3 PPP2R2A SENP2 LGALSL NTNG1 ZNF699 RCCD1 NDST1 NEMP1 STAG2 ARPC5 MAP2K1 HIRA SUB1 ACBD5 PXK GLS ATP5IF1 GIPC1 UBE4B TRIM2 RC3H2 UGCG RNF6 FRMD6 USP33 LBR GLO1 ZBTB18 UBE4A MASTL DYRK1A DAPK1 ZNF703 FAS KPNA2 C1orf52 RNF38 ANXA2 CLTC PTPN14 ZNF592 HS6ST1 ALX4 FOSL1 ATG13 NABP1 CDC50A ZC3H4 DMWD ARFGEF2 FAM120A ZFAND5 DNMBP ABHD2 ZNF92 SMCHD1 TNC MIA3 TCF4 LMNB1 SCML2 MAD2L1 AUTS2 SET ERLIN2 USF3 SLC2A14 PITPNA MT2A KLF13 RBM4 RAB12 MLLT6 MMGT1 ARL5B EAF1 C1orf198 DPYSL5 SERINC3 ZKSCAN1 PDS5A COL1A1 SRSF1 CELF1 BLZF1 MORC3 CTDSP2 KDELR2 POGZ TGIF1 IFFO2 EDARADD MEX3B NUF2 STYX HNRNPA2B1 API5 TAF4 POU3F2 FNBP4 ZNF792 IAH1 ZNF326 MAPRE1 GNS OGA LRPPRC EMSY ZDHHC3 RAD1 ZHX1 TBL1XR1 TCF3 RAPGEF2 KDM6A LY6E IPO7 CREBL2 FKBP15 XPO1 HNRNPA3 ZNF451 WDR47 SEMA7A SMAD4 SIAH2 SLC25A36 TMED4 SPDL1 ZNF799 TANC2 GJC1 BTBD7 JCAD ITSN2 MIDN SDAD1 MAPK6 AEN TDG ZNF800 CHST1 ANXA11 MECP2 PRRC2C PLK4 FRMD3 PDIK1L CALD1 FBXL19 STK17B FANCA KDM6B HDIP1 MAK16 AHDC1 BNIP1 WDR17 GET1 TBC1D14 CCDC25 KMT5A ATP6V1A BIRC5 GINS1 KCTD20 CCNY AVL9 USP6NL SEC24C RPP14 NAA25 XPO4 GPBP1L1 GALNT10 TPRG1L EFCAB14 NUFIP2 CAPN15 SOX4 PPP1R10 MAP4K5 PABPC1 POLR3F NET1 ATXN10 ARL5A TAFA2 TSPAN13 PPP4R3B CENPQ RAB21 SLC15A4 INO80D CIPC XYLT2 BAMBI TMF1 SETD1B HNRNPF NPAT AKIRIN1 SMN1 RDH11 ZFYVE21 NUP50 UBN2 TUBB SOCS5 CSNK1G3 KLHL18 RPS23 PPP2CB ZXDA VRK1 FJX1 TOP1 TBC1D13 G2E3 DUSP6 IL1RAP BTBD1 QSER1 KMT2A ICE1 KATNAL1 RHOH RUFY2 NDEL1 PPP1R15B NLN SMG7 NACC2 SREK1 NHLRC3 TNRC6B ZNF439 EIF2AK2 FNDC3A GEMIN7 WDR20 RBX1 IRF2 CAPRIN1 OTUD1 FLRT2 SH3PXD2A CD2AP AURKA METTL14 ZNF460 TARBP2 NUP153 SPRED1 RTN3 TMEM9B MKNK2 LYRM7 TMEM135 DNM2 CDK5R1 KIF5B RCN1 EDF1 OSBPL11 PVR RESF1 SLC18B1 CRKL ZIC2 BASP1 DNAJA1 ZNF177 SYPL1 PSD3 GJA1 FAM171A1 ZNF140 CCND1 DYNLL2 ADRA1D KIAA0232 UBE2C AP1S3 ARL6IP1 DESI1 CHD9 ALG2 MATCAP2 MNT BLOC1S5 CELSR2 AFF1 CEP85L PTP4A2 FAM76B LIN7C RAB22A USP38 TET3 SUZ12 KIFBP HSPA5 STARD7 PCMT1 SRPRA AFAP1 BAZ2B ZNF124 SLIT2 YY1 ELK3 DYNC1LI2 H3-5 PDE7A RNF216 AJUBA MSL2 FBXO33 UBB ACTN1 GOLGA4 AKAP10 PPIA CCNT1 LSM12 PTPRK HNRNPUL1 CAPZA1 CHCHD7 CLIC4 ESRP2 OLFM3 PISD ZCCHC9 LIN28B PCDHA9 IL6ST YTHDF2 ZNF273 ADSS2 MAP7D1 LATS2 BARHL2 KYAT3 TGOLN2 TMSB10 CHCHD1 ZRANB1 ATP11B BTG2 UBE2Z PUM1 GOLT1B FOXJ3 TOMM20 ZDHHC7 HERC4 PAQR3 EID2B TP63 TSPAN3 SUN1 AKT3 H2AZ1 TNRC18 CLDN1 BTBD3 ZNF44 HEG1 VAPB RRM2 PPTC7 MBNL2 STRN ZNF217 ARK2N EDC3 APAF1 ERLIN1 USP53 FAM222B ZNF207 WDR44 MOB1A TNFRSF12A PATZ1 SYDE1 IGF2BP1 PRPF38B RHOA PXDN TMEM245 DEK CDC42 ETV5 BRCA1 ISG20L2 WSB1 GABPB2 USP36 LMNA PGRMC1 FAM13B CHMP2B APP PPP1R12C VAPA CALR TOPORS AIDA SPART XBP1 NME4 RBMX NMD3 RPL28 SNRNP48 HECA PEDS1 C5orf22 POU6F1 ERI1 TRUB1 ZFAND3 ZNF202 HIPK1 PANK3 SPIN1 HNRNPH3 JPT1 POLE3 NEK6 ELF2 ZNF367 GIT2 RNF11 DNAJB14 TSC1 ZNF791 ELL FAM3C SMARCD1 MFAP3 USP44 TNRC6A BCL2L1 HDAC2 ZNF512B KHSRP MTMR4 CDK1 UNKL SGTB CHEK1 ATP1B3 HECTD2 RGMB ZNF395 CTCF CANX CNOT9 RAB1A UBR7 DCTN4 SRF MEX3D BCL2 METTL2B STX12 RPS6KC1 RPIA SERTAD3 EML4 MMP1 SPIDR FYCO1 ANKFY1 LMTK2 REST DDX55 ATMIN PI15 ARG2 MRNIP PLEKHA3 DLGAP4 OLFML3 U2AF1 GDF6 SINHCAF YEATS4 TENM1 CDCA4 ARL14EP SUV39H2 FBXW7 RNF168 ELAVL1 CENPP PALM2AKAP2 MYBL1 BCAT2 ECHDC1 ZNF84 TRIM44 BAG4 CLDND1 ALS2 CALCOCO2 EIF2S1 RRN3 SOWAHC DUSP16 TTYH3 PTEN NOM1 AK3 CAV3 PRKX PIK3CB PSAT1 SHC1 TIA1 ARL10 PGAM1 PPP1R2 EYA3 MAP1LC3B TTC17 MEX3C ATXN7L3 RPS7 CASP3 MATR3 FBXO3 DNAJB4 ITCH IQGAP1 MTCL3 ANKHD1 RCBTB1 ZNF232 RBM12B FBXO5 B4GALT6 CEP57 REV3L TMPO ZNF708 ZNF136 ABCE1 SNTB2 ZNF254 GLMN ADAM9 PTGFRN ZBTB1 OPA3 CARM1 ZCCHC14 FIGNL1 COLGALT2 MBTD1 HYOU1 KIF3A PHF21A SGMS2 RCC2 NFATC2IP SERF2 USP46 SP6 RBFOX2 MAP1B PHF20L1 STRN4 RGS16 AMMECR1L AMBRA1 WTAP ZNF780B DLG5 RIT1 FGD6 STC2 SPOPL ZBTB39 TPM4 SRSF7 ELK4 SLC37A3 IGSF3 HIPK2 SNRNP200 EIF5B FICD SLC25A44 RTCA POM121 ZNF594 CSNK2A1 FANCF C6orf62 MORF4L2 FHIP2A RHOB CDK6 RBBP6 TPBG CHST3 C5orf15 MAP3K13 TAX1BP1 RPL8 SNX5 PITHD1 YWHAE PTGES3 HPS5 GATAD2B IKBIP MAPK8 TFRC BDH1 SOX6 SNIP1 PPA1 PTK7 TMEM109 ZNF618 GSE1 ZNF746 PAFAH1B1 HIVEP1 ZNF776 ACTG1 NBPF12 TFAP2A EPHA2 F2R EPC1 BRD3 PRRC1 EGR1 ATP2A2 PSAP LDLR SIK2 MAPK1IP1L ZNF146 ZNF22 LRRC4B PDXDC1 RPL38 SBNO1 KPNA1 TIMP2 ZNF721 IGF1R ATM ATPAF1 KCTD2 BEX3 AP1S2 SSH2 IVNS1ABP FEN1 MIER1 PROSER1 GPR107 NDUFA2 GLUL SLAIN2 JADE2 TMED10 MEF2A FER SEMA6D RFX3 GFPT1 DUT NPTN APPBP2 PPM1A TJP1 RAB34 PPRC1 TLK1 METAP2 BRD1 UBE2I BTAF1 CDC37L1 HIPK3 IPMK ZBTB10 NAA50 SASH1 SECISBP2 CYTH1 RSRC2 VPS37B KLHL24 RBM12 ZBTB2 LRATD2 YWHAQ SDE2 ATP5F1B DLAT CCSAP TAF1 BACH1 HIC2 MFSD8 PARP1 RAB18 CEP170 TEDC2 ALKBH5 RSRP1 KMT2C ACVR1B FASTKD5 PPP6R3 CPSF7 NAPG RFK PPP4R1 PIK3R1 SELENOI CEBPG RAP2B RIC1 KDM2A C11orf58 HIGD1A ZMYM2 DESI2 JOSD1 F2RL2 ATXN7L3B RLIM WBP1L GSK3B PCGF1 ZSWIM6 RNF187 FXR2 FBXO31 CGGBP1 NRP1 MTCL2 EPHA5 LYRM2 ARHGAP35 ACTB ITM2B HSPA13 KSR1 DDX21 ZNF107 CXADR PPP3R1 PTCH1 DNAJC12 FOSL2 E2F5 CEP120 TXNDC12 AP5Z1 DOCK4 CCDC137 FZD1 GRPEL2 EXTL2 LENG8 CNTF RGL1 ZNF121 FKBP14 NUDT21 IKZF2 ZNF473 NUCKS1 COX6B1 CPEB4 ARID1B TEAD1 SUMO3 RAB8B SARAF GABARAPL1 ADRB1 SH2B3 TMEM123 ZFP90 RBPJ ANKRD6 SESTD1 PLEKHO1 TMEM68 GPALPP1 DRAM1 CITED2 CCN1 CCDC117 CCT7 CSNK1A1 ZFAND6 ZNF561 SLC25A40 YWHAG SLC30A1 TULP4 PLEKHA1 OSBPL8 DDX3Y WASF2 UBTD2 SCD EFHD2 DLX2 NRF1 XRN1 GOLM1 ZNF300 DDX6 CCNL1 KRAS SLC5A6 ANKRD28 TRAPPC2 GOSR1 PRKAG2 DENND4B PPIL4 SETD7 KPNA4 CCT2 DIDO1 MED6 SCYL2 RNF141 HMGCS1 DPF3 ARHGAP17 ZMYND11 RPA2 DCDC2 MRS2 CACNA2D1 ZCCHC2 DNAJC8 DCP2 RAC1 FLCN DLC1 IARS1 TMED2 WAC AGPAT3 OTUD5 SKIL RECK LTAP1 SYAP1 SNX16 SLC25A24 CMPK1 NUDT19 SEH1L MAPK14 CILK1 TTL PAN3 NSD1 PDGFC LARP4 SLC6A6 SCML1 UBE2W IKZF4 ATP13A2 DIPK2A CAB39 TGFBR2 DAZAP2 CNOT6 CAMSAP2 AKAP8 RBBP4 AHCTF1 ZNF35 ZNF430 NKAPD1 FBXL3 NAPB UNG CAV1 NEK7 SLC35A4 ZNF280B LPGAT1 EEA1 FGFR1OP2 PRDX3 ASAP2 VCL PPP1R12A ARPC1B FAT3 GADD45B DEPDC1 RAB14 JARID2 RAB5A ETNK1 EMC1 POU2F1 C9orf40 CCDC6 VAMP7 BTG3 TRAM2 JMJD1C E2F7 SMAD6 MMS22L SFXN4 MAPK1 PNRC2 ZFHX4 CTNND1 MYO9A SLC38A2 NUP43 PGAM4 AHR RNF41 TMEM18 SLC67A2 ZNF623 CHIC1 ZNF275 PRKAA1 ARID5B RFFL CAMK2G MTCL1 NAPEPLD NXF1 ZBTB34 CCNT2 CBX6 ADCY9 SLC35G1 EFS RSF1 MAP3K7 INSIG1 PNISR TJAP1 SUPT16H CDK19 CD46 STRN3 FAABTP MAN2A1 MED13 CNOT12 SPIRE1 VCPKMT FOXP1 SNRPA1 ZNF844 MACIR CBFB STX16 EEIG2 ZNF614 FBXL5 CDKN2AIP FLVCR1 TGFBR1 ROCK1 VCF1 ZC3H11A CDC27 MGA PMAIP1 RNF44 PAPPA RNF217 FBXO10 MKLN1 KIF3B ZC3H12C ST3GAL4 ERCC6L2 KLHDC3 METAP1 AGPAT5 PBXIP1 ZNF24 GIT1 ZNF440 SERTAD2 HIVEP3 SEC24A WWC2 CDS2 DTYMK LRRC8D DCAF7 C12orf76 VPS36 UBE2R2 POGLUT2 CTDSPL2 PDPK1 ARMC1 LYPLA2 MDM4
